Paper: PMC3797817
Gene lists read by software from the paper's tables and supplementary files (Rummagene). Names were converted to human gene symbols, whatever the organism studied; row order is not kept.

Column: pone.0075945.s005.docx-0-Gene
Caption: upon differentiation in HSR-GBM3; in the other lines, a loss of expression was observed (**Table S2**)  Quantitative real-time PCR expression analysis in three matched sets of undifferentiated and differentiated GBM oncosphere lines. (DOCX)  Click here for additional data file
Genes (7): DUSP6, FABP7, MAN1C1, PDIA4, PODXL, PTPRZ1, TMEM255A
